Paper: PMC11767091
Source: Rummagene, which extracts columns of genes from supplementary tables. Genes are given as human symbols even where the study used another organism, and not in the table's order.

Column: medicina-61-00162.nxml-Table_2-Decreased_Expression_2
Genes (15): MZB1, TNFRSF17, H2BC3, NR4A3, GNG11, CD38, NR4A2, SLC25A20, CAV1, H3C12, RGS1, THBS1, IFI44L, H2BC18, AREG

Column: medicina-61-00162.nxml-Table_2-Unnamed_4
Genes (23): MMP8, HBB, CEACAM8, CRISP3, DEFA1B, CLC, DEFA4, ALAS2, SLC25A37, LRRN3, MME, CXCR2, CD177, CPA3, BPI, MS4A3, OLFM4, CXCR1, CA1, CTSG, CEACAM6, AHSP, FCER1A

Column: medicina-61-00162.nxml-Table_3-Gene
Genes (21): CMTM5, PF4V1, MPL, CLEC1B, SPARC, PTGS1, P2RY12, THBS1, GP1BA, ITGB3, TREML1, TUBB1, ALOX12, PPBP, PDE5A, PROS1, ITGA2B, MMRN1, SELP, CLU, PF4
